Paper: PMC11250277
Source: Rummagene, which extracts columns of genes from supplementary tables. Genes are given as human symbols even where the study used another organism, and not in the table's order.

Column: 41588_2024_1777_MOESM4_ESM.xlsx-Supplementary_table_9-Supplementary_table_9_Details_of_experimentally_validated_neoantigens_obtained_from_literature
Genes (10): ASTE1 LTN1 MYH11 RNF43 SEC31A SETD1B SLC22A9 SLC35F5 TGFBR2 TTK
